Paper: PMC8692660
Source: Rummagene, which extracts columns of genes from supplementary tables. Genes are given as human symbols even where the study used another organism, and not in the table's order.

Column: med-2021-0375.nxml--Gene_symbol
Caption: The full name and functional roles of eight hub genesCENPFCENPUCEP55KIF4ANDC80RRM2ZWINT
Genes (7): ZWINT CENPF KIF4A RRM2 NDC80 CENPU CEP55
